Paper: PMC3734069
Gene lists read by software from the paper's tables and supplementary files (Rummagene). Names were converted to human gene symbols, whatever the organism studied; row order is not kept.

Column: pone.0070307.s003.xlsx-Supp2-Unnamed_4
Caption: novel SNP chr2∶219524460_CA (5′UTR of BCSIL) was also found in conserved transcriptional binding sites (**Table S2**)  List of SNPs locating in conserved transcription factor binding sites. (XLSX)  Click here for additional data file
Genes (21): APC BCS1L DAXX ETS2 ETV4 FLI1 FUBP1 GTF2A2 HIPK2 KAT5 LRTOMT MSX2 NEXN NR3C1 PDIA2 SMARCA4 STK11 TFDP1 TNKS2 TRIM28 YBX1

Column: pone.0070307.s006.xlsx-Supp5-Table_S5_SNP_validation_of_8_randomly_selected_SNPs; pone.0070307.s005.xlsx-Supp4-Table_S4_List_of_primers_used_for_SNP_validation
Caption: and 24 CRC adjacent normal tissues from the corresponding patients and four healthy donors (**Table S5**)  SNP validation of 8 randomly selected SNPs. (XLSX)  Click here for additional data file
Genes (5): ETV4 KAT5 MSX2 TFDP1 TNKS2

Column: pone.0070307.s004.xlsx-Supp3-Unnamed_4
Caption: SNPs in conserved transcription factor binding sites (Table S2) and 32 in CpG islands (**Table S3**)  List of SNPs locating in CpG islands. (XLSX)  Click here for additional data file
Genes (17): BCS1L CAVIN3 DAXX ETS2 ETV4 FLI1 GTF2A2 HMGA1 MDM2 MSX2 NR3C1 PDIA2 SH2D3A SMARCA4 SMIM29 TCF3 TFDP1

Column: pone.0070307.pdf-2-APC
Genes (17): AXIN1 CAVIN3 DAXX ETS2 ETV4 FLI1 FUBP1 GTF2A2 HIPK2 HMGA1 KAT5 LRTOMT MDM2 MSX2 NR3C1 PPARA RNF25

Column: pone.0070307.pdf-4-SMARCA4
Genes (9): SOX4 STAT5A TCF3 TFDP1 TNKS2 TRIM28 VAV1 YBX1 ZNF3

Column: pone.0070307.pdf-9-Unnamed_1
Genes (11): APC AXIN1 BCS1L DHX8 ETV4 KAT5 NR3C1 SMIM29 TCF3 TRIM28 VAV1

Column: pone.0070307.pdf-12-TAPBP
Genes (7): DHX8 ETS2 ETV4 HIPK2 NEXN STAT5A TCF3

Column: pone.0070307.pdf-14-Gene
Genes (8): DHX8 ETS2 ETV4 HIPK2 NEXN STAT3 TAPBP TCF3
